Paper: PMC5884424 (part 5 of 6)
Gene lists read by software from the paper's tables and supplementary files (Rummagene). Names were converted to human gene symbols, whatever the organism studied; row order is not kept.

Column: NIHMS74384-supplement-Supplementary_table_8.xlsx-deg_MLP_vs_GMP_up-Unnamed_0; NIHMS74384-supplement-Supplementary_table_8.xlsx-deg_MLP_vs_GMP_up-hgnc_id
Caption: performed as described40. TaqMan assays (Applied Biosystems) are listed in Supplementary Table 2 and **8**
Genes (219): DCAF8 AGER CDH9 ZFHX3 ARHGAP27 H2BC15 CD37 RAB33A RGS1 TCF4 NGDN RNF220 ZNF496 USP36 PLXNA2 MMRN1 PPP1R16B PCNT ZBTB8A TSC22D1 PRSS2 CCDC88B BTG2 MVD SCN3A ZNF334 ST3GAL1 IFNG FDFT1 GARRE1 SH2D3C LUC7L3 GDPD1 ADGRL1 PCDH9 RHOH NLRP1 AOAH HIVEP3 SLC60A1 MPHOSPH8 CCR7 CNTNAP1 TRPS1 PLA2G15 CXXC5 DUSP1 TTC13 JUND BCL2A1 ZNF354A VPS13D PER1 MAPKBP1 CCNT1 SON FAT3 AGO3 AFF1 USP18 H2BC12 SOX4 LRRC69 HIC1 TPM2 ZSWIM8 ZNF274 TRIM32 SRGAP1 CHD3 SAT2 CNTNAP2 CCR9 PIM3 MAP3K7CL SETBP1 EMP3 SLC4A8 ABCA7 PPP1R10 AMPD3 RUNX3 MGME1 ZMYND8 IFNGR2 VSIR VNN2 NPAS3 TTC21A FMNL3 MSR1 HIVEP1 TSC22D3 RXFP1 BAZ2A RAB11FIP4 SERPINF1 SLC6A16 YPEL3 MZB1 TNFAIP2 ZNF532 PACSIN1 MAGEE1 ETS1 LTB4R LSAMP TCF7L2 ACAP1 HMGCS1 CBX7 FOSB SACK1G TNFRSF1B DDAH2 OSBPL3 SEMA4D PCSK5 PTGDR2 NFKBIA IGF2BP2 RASAL3 CXCR4 MEF2C TBCD KDM2A LAPTM5 SPECC1 CD52 MEIS1 CSRNP1 CYTH4 H4C9 ZC3H18 SIVA1 FBXO38 RAPGEF2 KLRB1 BTG1 TXNIP ARHGAP25 EIF4A1 TNS3 RMC1 NSUN2 CHRM3 STK4 LPIN1 SLA HEMGN ZSCAN30 P2RX1 PRKCB MME ARID5B EVL C6orf120 AIF1 ZNF394 ACY3 OXNAD1 CXCL16 SEPTIN9 ABCA13 SLC43A2 SLITRK5 ADTRP MX2 DUSP4 LGMN SYN3 CLNK CD22 LCK PRMT2IP PPARA ARHGAP20 AGAP6 TTBK2 RASSF5 IQGAP2 STARD9 SLC2A5 KATNIP EFR3B KCNK17 DDX23 GNAS WDR53 PLEKHA2 TNRC6B RIC3 PIM2 ABCG2 PNPLA7 SDE2 PIEZO2 GFOD1 AMN1 CARD19 RERE TASOR ABCA6 CCDC9B TNFAIP3 IGF1R ATN1 TMEM200A IRF1 HES1 SGIP1 CIRBP SEMA3C VAMP2 DDX17 LST1 BCL11A S100A12 AMHR2

Column: NIHMS74384-supplement-Supplementary_table_8.xlsx-deg_MLP_vs_GMP_up-hgnc_symbol
Caption: performed as described40. TaqMan assays (Applied Biosystems) are listed in Supplementary Table 2 and **8**
Genes (218): PRKCB ACAP1 KATNIP LCK RGS1 TMEM200A SYN3 GNAS S100A12 NGDN TBCD CD52 TCF4 LRRC69 MSR1 MAGEE1 ARHGAP20 FAT3 TTC13 ABCG2 DDAH2 AFF1 KCNK17 PLEKHA2 SETBP1 RNF220 TNS3 SEMA3C SLC60A1 OXNAD1 ZSCAN30 BCL11A TTC21A IGF2BP2 MZB1 JUND OSBPL3 ZNF496 YPEL3 HIC1 AMHR2 CLNK MEF2C SLC4A8 RAB33A CNTNAP2 SPECC1 TNFAIP3 ARID5B CCDC9B RHOH MEIS1 HIVEP3 MX2 FOSB MVD SACK1G SLC43A2 PACSIN1 DUSP1 TSC22D3 AGER LUC7L3 IFNGR2 PRMT2IP PRSS2 CXXC5 PPP1R10 CBX7 CD37 SLC2A5 BCL2A1 HES1 AGAP6 PCNT PLXNA2 AMPD3 TSC22D1 RERE TNFRSF1B MMRN1 RASSF5 H4C9 CCDC88B EMP3 TXNIP CIRBP ZNF274 CSRNP1 VPS13D RMC1 TNRC6B TPM2 AOAH MPHOSPH8 ZC3H18 STK4 WDR53 PLA2G15 ZNF532 PIM2 CCR9 P2RX1 SERPINF1 CXCR4 TCF7L2 TNFAIP2 ARHGAP27 ADTRP FMNL3 HIVEP1 BTG1 ZNF334 SAT2 SOX4 LTB4R SCN3A ETS1 EIF4A1 CNTNAP1 C6orf120 PIEZO2 ATN1 ADGRL1 USP18 NLRP1 RUNX3 RXFP1 VSIR SON DDX23 CXCL16 CHD3 IGF1R AMN1 ZBTB8A PIM3 HEMGN PCDH9 H2BC15 CD22 SLC6A16 PTGDR2 FBXO38 VNN2 IFNG SH2D3C CARD19 NSUN2 USP36 BTG2 ABCA6 PNPLA7 CHRM3 RAPGEF2 DUSP4 EFR3B AIF1 TTBK2 ARHGAP25 ZNF394 MAP3K7CL EVL CDH9 PPP1R16B ABCA7 TASOR MGME1 LPIN1 NFKBIA VAMP2 FDFT1 GFOD1 SLITRK5 SEMA4D KDM2A MME SRGAP1 PPARA KLRB1 SGIP1 SIVA1 RAB11FIP4 H2BC12 IQGAP2 ACY3 ZNF354A IRF1 LGMN ZSWIM8 SDE2 CCNT1 LSAMP CCR7 PER1 PCSK5 LST1 NPAS3 CYTH4 ABCA13 RASAL3 AGO3 RIC3 TRPS1 MAPKBP1 HMGCS1 ST3GAL1 GDPD1 DDX17 LAPTM5 SLA STARD9 DCAF8 ZMYND8 ZFHX3 TRIM32 BAZ2A GARRE1

Column: NIHMS74384-supplement-Supplementary_table_8.xlsx-deg_MLP_vs_MEP_up-Unnamed_0
Caption: performed as described40. TaqMan assays (Applied Biosystems) are listed in Supplementary Table 2 and **8**
Genes (771): ZNF880 SLFN5 SNRNP70 PIK3C2B CLMB CNTNAP2 ZBTB46 OSTN AFF3 SLITRK5 CD47 ASXL1 LTB4R PEAK1 AMPH TMEM63A HLA-DQB1 HLA-DRB1 NPAS3 MAPKAPK2 SSBP3 ARNT2 FBLN5 HLA-C PCDH9 KLF2 ELF2 BTN3A1 SYN3 LAT2 ZDHHC7 PDE1A LAPTM5 HLA-DMB PROM1 TBC1D8B HNRNPUL1 ITM2C CEP135 TMEM106A GFOD1 PACSIN1 CMYA5 DDAH2 CYLD FBRSL1 SECISBP2 PCSK5 DUSP4 ZNF12 CYTH1 NATD1 RBPMS MORC4 APOA1 HLX DUSP2 JUND INPP4A HVCN1 MKNK2 LRWD1 CACNA1C CELF1 INSYN2A ZFP36L2 TCF23 GIMAP2 ZNF608 ZC3H18 CYFIP2 RWDD2A ICAM1 GSTP1 CTC1 CABP4 TNFAIP3 TTC21A SATB1 SLC60A1 PTGER4 TCF4 H2BC21 SNX9 ST3GAL1 LRRFIP1 MAML2 ARHGAP24 FOXN3 JUP ZBTB8A CCR9 LPIN1 ADAM8 TTN GTF2IRD2B DUSP1 GALNT2 MAGEE1 RNF213 CYTH4 ZMIZ1 MNT SLC4A8 DDX17 MAP3K8 SLC15A4 PROB1 JUNB NCALD PNISR LCK PDE9A MAST4 PLXND1 GBP1 UBE2H CNTNAP1 IGF1 EFCAB12 U2AF1L4 WASF2 STYK1 RAB11FIP4 LRG1 SLC2A3 PCF11 PFKFB2 SEPTIN9 ARHGEF2 PIK3R1 MRPL55 SPECC1 MMRN1 MCL1 MARF1 DDX60L DVL1 ADGRG1 AFF1 GIT2 ERGIC1 LSAMP NOTCH1 IL6R ZNF683 FLNB ARAP2 KLF10 LILRA1 ZNF532 LAIR1 MPZL2 PIK3CG AMZ1 EZH1 MAP1A GIMAP1 ATG16L2 TENM1 TNFAIP2 EVL MED13L ITPRIPL2 CSF2RA ZFAND2A ARRB2 S100Z MILR1 CD48 ZNF423 ITGAL BASP1 HLA-DPA1 LDB2 KMT2E IRF8 MSR1 HIC1 DOCK10 STX16 KLF7 GPR65 PIM3 ZNF703 SLC13A4 ADGRG5 FPGT-TNNI3K ADAP1 SSH2 C5AR1 IRF2BPL GBP4 SF1 CIRSR PADI4 MPO KCNK17 SETBP1 AKAP13 LSP1 DUSP6 RC3H2 ELK3 FOSL2 EVI2A CREBRF ATP13A2 HECW2 MAP3K15 SLC30A4 PLEKHA1 MGRN1 SLCO5A1 SLC43A2 MYO15B BCL6 YPEL5 GBP2 KLF6 MIDN FEM1A HHLA1 ZFHX3 TP53INP1 TOX2 CCDC88B JARID2 USP36 ACAP1 MOB3A KDM2A TPT1 ATF7IP2 RXFP1 RUNX3 AP4B1 OCIAD2 PLLP ABHD17B ID2 SPATA13 ZNF281 PHC3 HLA-G BMF ULK1 PIP5KL1 CFAP97D1 GNAS RNF220 SCAPER NR3C1 PHKA2 KMT2B JAM2 CD37 PTK2B POU2F2 TXNIP AKNA STARD9 SMIM3 PLEKHO1 ATP10D TCF7L2 NIN RBM38 DNM2 TNS3 AUTS2 ADD1 SH2D3C POMT1 TCF7 ATP2B1 JCHAIN PLEC IL3RA MAP3K11 HOXA5 FAM222B EIF4A1 ADCY4 COBLL1 MVD CLIP1 DENND6B SPTBN1 PPM1B CASZ1 ITGB2 BAALC SPNS3 HHEX PATJ RBM26 ARHGEF40 ARHGEF7 COL24A1 LDLRAD4 HLF JDP2 FUT1 ITPKB IER2 HOPX CROCC INPP5D RYBP RFC1 RAB4B AKAP9 RCSD1 MAB21L3 DOCK2 ACY3 NRIP1 TMSB4X SCN3A IFITM1 HIVEP3 ELK4 RAB31 SNRK ZBTB8B MN1 CRYBG1 LUC7L3 KMT2A GNG11 ATP8B4 PALLD CSN1S1 PANX2 RAPGEF1 CXCR4 NIBAN3 TMEM273 SYTL1 DCAF8 CMC2 DENND11 IGF1R FAT3 DICER1 TACC2 CDKL5 TSC22D3 ADGRG6 LGSN MSI2 IL7R INPP4B KCNQ1 TBXA2R IFNGR2 JMJD1C SLC7A6 NUAK2 CAV1 LY96 RUNX2 RNF125 PREX1 GNAI2 CD44 SIPA1 CHRDL1 ZBTB4 ZNF827 GNA12 MAN1A2 TNNI2 CHRM3 IL10 SP110 KMT2C DGKD NKD1 RASSF2 CREG2 TACC1 FAU REL ZBTB18 PPARA STAT6 TLCD5 REN TTC3 TNFRSF1B TRIO PPP1R18 ITGA5 PEX26 DTX3 CAMK2G SGPL1 TAB2 FNBP1 RGS1 GNA13 UTRN CBX4 RASSF4 RFLNB METRNL BCL3 WAS MB GATA3 SLC35E1 JAML MEX3C RPS6KA2 IFNG COMMD6 PRAM1 TNFSF8 ZYX CCNI CSGALNACT1 CARD19 RBBP6 CDH9 CLNK DPYSL3 PLCB1 ARHGAP27 DNTT UBE2Z GAS7 MAFB S100A9 STK4 CXXC5 SAMD3 IL13RA1 TSC22D1 PRKD2 IRF1 KAT6A SPP1 B2M BTG2 PACS1 TFE3 CD6 CREBBP SEC14L4 ATN1 PLA2G15 CRTC2 IL1R1 TMC8 TRAPPC2B DNM1 TMEM38A HBEGF TRIM13 SLC38A1 CNST SERPINF1 ALKBH6 CTSD NHSL2 CCR7 C2CD2L RETREG1 NKG7 ZNF564 MSL1 ABCA6 MYADM USF2 HOXA3 GLIPR1 ARHGAP9 GGA1 EMP1 KCNMB1 TRPM6 IL17RA CBL CIRBP HCST ISG20 GNA15 RELL1 NOP53 NOTCH3 SDK2 CAMK4 CCDC157 ADGRL1 FMNL1 DOCK8 BCAS4 FAM133B TNFSF11 PTGS2 FFAR2 MREG IQGAP2 IGF2BP2 SLC17A5 AMPD2 MLXIP CRELD2 CD34 NEIL1 USP7 TRPS1 MYO9B PDLIM2 PER1 RNF114 RGL4 NUMA1 VSIR HLA-A TTC7A PRKCB VPREB1 MZB1 LPAR6 TNRC6B IKZF1 CFLAR MBD6 HLA-E NLRP1 CYTIP HES1 PTPRE IDS MYO1B ARHGAP45 MEF2D HFE CD53 TOB1 FBRS BRF1 PDE7A PRRT3 GSN CD300A RELB MYH7B SLC8A1 MTURN YPEL3 MYH9 CRIM1 BAHCC1 TRIOBP TUBA4A CD99 INO80 MMP25 DUSP22 CYSLTR1 ADAM19 ADD3 BTG1 CSRNP1 NECTIN2 RHPN1 DHX30 CD3E ISCU BAZ2A DGKA PIGG FCHSD2 CTTNBP2NL SLC35E3 AGO3 TRAT1 KIAA0930 DHX37 OSBPL3 ZNF467 LILRB1 SETD1B PCMTD1 RNASET2 FLT3 UPF2 GSDMB ACSF2 SASH3 ATAD3B GNPTAB GFI1 TYROBP ARPC5L NFKBIA TRIM38 PLA2G6 MACF1 SON CLEC7A PGGHG TRIR ANKRD9 CHD3 ANKS3 ITM2B PRMT2IP RHBDF2 PIM2 ZNF444 ARID5B LAIR2 TRAF4 LGMN MDGA2 SBF2 PLEKHA2 HLA-DRA LILRB2 FOSB CHD6 MPRIP CCDC9B UBALD2 ZNFX1 NAGK CXCL16 SPACA6 STX3 ZBED5 PDE4B HIVEP1 TRIM22 SCAMP5 KCNAB2 PHF12 ADA ARHGAP4 BCL2A1 IL10RA EPPK1 GAREM1 SYT4 PRSS2 ODF2L IFI44L PPP1R16B SLC2A5 ANKRD13D FOS MPHOSPH8 LY86 ABCA13 PBXIP1 ANKRD44 ICOSLG IL23A CCDC57 CSNK1E LRRK1 PAWR RBM17 LMBR1L WDR20 TTBK2 HSD17B1 PRR5L STK10 STRBP RASSF5 CACNB4 XIRP2 EBF1 NCOA7 TMEM200A PFDN5 CIMAP3 PHYKPL RERE AMY2B NEGR1 LTB ADAM28 TBC1D17 ALDH2 HLA-DPB1 INAFM2 SPINK2 PAK1 TRIM56 LRCH1 MEF2C S100A12 MAP3K3 HLA-DQB2 HLA-B MMP2 ADGRE5 GARRE1 CASP1 CD22 CBX7 ZNF230 ZFP36 NPDC1 CDKN2D SDE2 GABRB3 CLIP4 KLF13 TECPR1 SEPTIN6 HLA-DMA ARHGEF1 MMP9 TARBP1 NINJ1 MLLT6 BCL11A C2CD2 MME ITSN2 SETD7 SACK1G RPS27 PI4KA MICAL1 SORBS3 CDKN1B SPOCK2 SH3TC1 CD74 CUBN FCMR FBXO38 TMEM127 MEGF6 APPL2 TTC9 BIN1 AIF1 TNC IL24 DUSP5 ADTRP TMPRSS11A NPTX2 ARHGAP25 VENTX PIK3R5 ABCA9 BHLHE40 CD52 TSEN34 CDKN1A VAMP2 SYK OFD1 BCR LST1 ARL4C ANKRD11 PAFAH2 NKIRAS1 AKAP17A CC2D1B

Column: NIHMS74384-supplement-Supplementary_table_8.xlsx-deg_MLP_vs_MEP_up-hgnc_id
Caption: performed as described40. TaqMan assays (Applied Biosystems) are listed in Supplementary Table 2 and **8**
Genes (772): NIN MREG ASXL1 ATN1 TNFRSF1B VSIR FOSL2 LSP1 FOXN3 RXFP1 CTSD APPL2 PATJ INAFM2 SPNS3 TP53INP1 ZNF608 MPZL2 IKZF1 ZDHHC7 GIMAP1 ANKS3 DICER1 IQGAP2 CRIM1 KCNMB1 CD3E COL24A1 PHKA2 MSR1 INPP5D ITM2B TCF4 DDX60L IGF2BP2 CMYA5 BMF HLA-DPB1 BTG2 RUNX3 KLF2 MVD FAM133B BAZ2A TCF23 CARD19 BTG1 PIM2 MDGA2 JDP2 TTC3 GNA15 LILRA1 PIK3C2B TBXA2R ZNF444 SSH2 RC3H2 HLA-DRA AIF1 RNF220 LMBR1L CD52 ADAM19 MKNK2 HLA-DQB2 ODF2L ZBTB18 LILRB1 FOSB BASP1 FCMR HFE ADAP1 RWDD2A IL3RA PFDN5 TBC1D8B RAB11FIP4 LAT2 BCAS4 CUBN SCN3A SPP1 DNTT SDK2 FAM222B DUSP22 YPEL5 CD99 RPS6KA2 CASP1 NIBAN3 PER1 SYN3 TPT1 CTC1 IL6R DNM2 RFLNB TMEM63A ARHGEF7 RASSF4 PEAK1 FEM1A TXNIP CCR7 USP7 LAIR2 PCDH9 ATAD3B CLNK SLC35E3 SAMD3 METRNL STK4 SLC15A4 DOCK2 GNA12 ATP13A2 CHRDL1 CSF2RA SPACA6 ADGRG6 EVL STX3 ANKRD9 SACK1G IRF2BPL ZBED5 PIK3CG BCL11A PRKCB NOTCH1 ISCU GPR65 HLA-DPA1 LY86 ITGAL HOPX MMP9 LTB HLA-DMA FFAR2 CLIP1 ST3GAL1 IFITM1 KLF6 DNM1 CSNK1E TRIO AGO3 LRCH1 MAGEE1 ADD1 ADA SF1 VPREB1 SON ZNF12 CREBRF INSYN2A UTRN CTTNBP2NL NKD1 ADAM28 SLCO5A1 CBX4 EIF4A1 SYK IDS PLXND1 SH3TC1 ACY3 IFI44L MEGF6 MME CFLAR ANKRD11 GNPTAB MMP2 TNFAIP2 BHLHE40 CCNI LRWD1 KLF7 TRIOBP GNAI2 RBM17 ZFP36 TACC1 TRIM56 TSC22D3 UBE2Z IRF8 ARHGAP25 MAB21L3 EBF1 STX16 CLIP4 ABCA6 GABRB3 PTGER4 IL1R1 TCF7 TMSB4X RERE DOCK10 POMT1 ZMIZ1 CBX7 MICAL1 HLA-DRB1 USF2 ARHGEF40 ARHGAP4 PRAM1 CD37 TOX2 LRG1 SMIM3 KCNQ1 HLA-DMB SDE2 RFC1 GIMAP2 HIVEP3 OSBPL3 CNTNAP1 MMRN1 S100A12 HVCN1 RBM38 RPS27 NATD1 GLIPR1 PLCB1 GSDMB DDX17 ZBTB4 RYBP DHX30 CROCC SPTBN1 SETD7 SORBS3 CIRSR JUP CRELD2 ZNF880 TRAF4 SCAPER RASSF5 AFF1 NRIP1 TMPRSS11A TNRC6B PEX26 IER2 MAST4 PRKD2 NINJ1 MAP3K8 BCR RAPGEF1 ISG20 NOTCH3 CD300A EZH1 SLC17A5 CIMAP3 TMEM273 PRRT3 ZNF703 ID2 MZB1 AUTS2 LRRFIP1 ICAM1 WASF2 NECTIN2 ADCY4 SLC2A3 MYH7B ARPC5L HNRNPUL1 CYTH1 SIPA1 NUAK2 PIK3R1 CFAP97D1 PDE1A MPO CYLD NKIRAS1 NPTX2 IRF1 DUSP1 USP36 ITPRIPL2 KMT2A ATP10D DTX3 GSTP1 NCALD NKG7 SLC7A6 GAS7 FBLN5 PDLIM2 TRPS1 PRMT2IP HBEGF RELB BIN1 ANKRD13D FUT1 CD53 BCL6 MNT PBXIP1 DPYSL3 CACNB4 ALDH2 ARNT2 IFNG CDKN1A MARF1 MYADM MLLT6 PTPRE CEP135 YPEL3 MAP3K11 GNA13 PRSS2 PROM1 BCL3 SLC30A4 TRIR MOB3A S100A9 ARAP2 CCDC9B PLEKHA1 VAMP2 ANKRD44 TSC22D1 CAMK4 TMEM200A PLEKHA2 DUSP5 UBE2H LCK NFKBIA IL23A CYTH4 ARRB2 STK10 JUNB GNAS RASSF2 PAWR RHBDF2 CSN1S1 MAN1A2 MSL1 CDH9 TECPR1 PACS1 FBXO38 RBM26 SPOCK2 ADGRG5 C5AR1 TRIM22 PROB1 FNBP1 CNTNAP2 NUMA1 FBRSL1 CDKN2D PTK2B TNS3 LDLRAD4 PCF11 CD48 PREX1 IL24 DDAH2 EFCAB12 CYFIP2 ARID5B S100Z INO80 DGKD CLMB AMPH OFD1 HIC1 DUSP6 NPDC1 COMMD6 ZNF467 CHD6 AP4B1 ZNF827 MGRN1 SATB1 MPRIP LRRK1 NOP53 MYO15B ITSN2 ARL4C CD34 CD22 DVL1 HHEX LY96 STRBP CAMK2G TRAPPC2B PI4KA CACNA1C SLC4A8 GGA1 TTC9 CRYBG1 RNASET2 ITPKB GFI1 CSRNP1 PDE9A RAB31 AMPD2 GARRE1 PLA2G15 TUBA4A CC2D1B CCDC88B RNF213 DUSP2 SNRNP70 DHX37 PRR5L SEC14L4 RNF114 LGMN DENND6B PDE7A MEF2D PIM3 HLX PACSIN1 IGF1 CIRBP SLC43A2 PGGHG PHF12 CABP4 RGS1 SEPTIN9 ZNF230 IL10RA CD44 HECW2 MB ARHGAP27 SNX9 SETD1B EPPK1 TRIM13 MLXIP ULK1 MN1 STYK1 ARHGEF2 MSI2 COBLL1 SERPINF1 UBALD2 SP110 IL13RA1 CRTC2 BTN3A1 MAP3K3 U2AF1L4 TARBP1 ZNF564 KLF13 GATA3 MED13L WDR20 JAML CCDC157 CYSLTR1 GIT2 MRPL55 AKAP9 AKNA NLRP1 ADGRL1 ADAM8 CYTIP MILR1 PAFAH2 ZNF816-ZNF321P ZBTB46 FAT3 ATG16L2 PAK1 HSD17B1 STARD9 DENND11 PCMTD1 XIRP2 FCHSD2 JUND GALNT2 MIDN MCL1 TTC7A ITM2C HLA-E ARHGAP45 ZNF281 MPHOSPH8 DCAF8 TYROBP ITGA5 GAREM1 GSN LPIN1 MACF1 MTURN CCDC57 FPGT-TNNI3K GNG11 SCAMP5 C2CD2 KIAA0930 SECISBP2 HLA-C CBL TRIM38 TRAT1 TMEM106A TNFSF8 SLC8A1 DOCK8 MYH9 FAU TNFAIP3 RHPN1 ARHGAP9 ATP8B4 IGF1R RETREG1 RELL1 KLF10 NEGR1 SYT4 ELF2 HOXA3 HOXA5 SPINK2 NPAS3 ELK4 JARID2 ACAP1 HLA-DQB1 ADGRE5 ELK3 FLT3 FOS IFNGR2 BAALC CLEC7A TENM1 SGPL1 GBP2 B2M CHD3 BRF1 PPARA AMZ1 TMC8 MYO1B PIK3R5 PHC3 AMY2B WAS SBF2 POU2F2 NHSL2 PLEC RAB4B ERGIC1 TCF7L2 EMP1 BAHCC1 TFE3 ZYX AKAP13 DUSP4 EVI2A TNC PALLD FBRS UPF2 PTGS2 GBP1 ZNF423 REN PLEKHO1 OCIAD2 ZFP36L2 SLC2A5 MAFB CD6 ZFAND2A HLF PANX2 LPAR6 RGL4 PCSK5 ACSF2 NEIL1 PPM1B PLLP SLITRK5 AKAP17A PDE4B ATF7IP2 SPATA13 FMNL1 LSAMP JCHAIN TMEM127 SLC38A1 INPP4A RCSD1 TLCD5 PADI4 LTB4R ZNF683 ZNFX1 TAB2 ADD3 SH2D3C MAML2 ALKBH6 ICOSLG TMEM38A ZBTB8A MEX3C TACC2 TSEN34 SLC35E1 MMP25 TNNI2 INPP4B CXCR4 IL7R LUC7L3 PIP5KL1 KCNK17 SLC60A1 CELF1 ADGRG1 ZC3H18 CXXC5 JAM2 ABCA9 ABHD17B JMJD1C AFF3 NAGK ADTRP SPECC1 DGKA HES1 NR3C1 RBPMS RUNX2 HLA-B CXCL16 PIGG HCST CD47 TBC1D17 HLA-G KMT2E MAP1A HHLA1 CCR9 MAP3K15 APOA1 BCL2A1 H2BC21 CDKN1B SLC13A4 MEF2C PPP1R16B REL LAIR1 ZBTB8B ATP2B1 PHYKPL RNF125 KMT2B PFKFB2 CREBBP MYO9B KCNAB2 CSGALNACT1 CREG2 GBP4 CMC2 PLA2G6 ABCA13 LILRB2 CASZ1 NCOA7 MBD6 CDKL5 LDB2 GFOD1 SNRK SYTL1 LAPTM5 TNFSF11 ZFHX3 KDM2A ARHGEF1 KMT2C FLNB TRPM6 TTC21A OSTN PPP1R18 TOB1 IL17RA MAPKAPK2 ZNF532 GTF2IRD2B RBBP6 SEPTIN6 STAT6 PNISR ARHGAP24 TTN CD74 KAT6A HLA-A LST1 SLFN5 CAV1 SSBP3 CNST LGSN MORC4 VENTX ITGB2 HIVEP1 IL10 SASH3 CHRM3 SETBP1 TTBK2 C2CD2L

Column: NIHMS74384-supplement-Supplementary_table_8.xlsx-deg_MLP_vs_MEP_up-hgnc_symbol
Caption: performed as described40. TaqMan assays (Applied Biosystems) are listed in Supplementary Table 2 and **8**
Genes (769): SPTBN1 DHX30 HLA-DQB2 USP7 IL3RA CXCR4 MME FBXO38 SH3TC1 DHX37 PHC3 HHLA1 IL6R MVD ADGRG5 CELF1 GFOD1 CEP135 PRKD2 TBC1D17 STRBP MBD6 PGGHG STK4 CD34 RBBP6 PROM1 IL10RA MEF2C MEGF6 TMEM273 HFE TRAPPC2B FMNL1 UBALD2 PTPRE ZBTB8A MLLT6 CUBN ZNF423 SLC8A1 RCSD1 CD74 H2BC21 TRAT1 TMEM63A PFDN5 LPIN1 NLRP1 CC2D1B POMT1 TACC1 ARL4C RUNX2 YPEL5 PRSS2 CACNB4 HOXA3 CLMB GBP4 ABHD17B MIDN SERPINF1 LY96 TMSB4X IFI44L CD48 TXNIP CNTNAP2 RPS27 FBRS PBXIP1 ATF7IP2 MOB3A IDS ZDHHC7 CDH9 HIC1 LSP1 EMP1 BIN1 RGS1 CLEC7A CMYA5 INPP4B LGSN MYH9 MRPL55 DICER1 PADI4 ZNF230 SLFN5 TCF7 IL13RA1 TNC CSRNP1 ANKRD44 C5AR1 LPAR6 WASF2 ADCY4 MMP25 SNX9 RETREG1 PLEC TOB1 ANKRD11 JUND TSC22D1 ABCA9 PIM3 RUNX3 ZFP36 HLX PRKCB PDLIM2 ABCA13 S100Z CIMAP3 ADGRE5 ZFAND2A CHD3 COBLL1 SYK PDE9A GFI1 ST3GAL1 KLF13 PRR5L BAZ2A ARHGEF40 PATJ RGL4 RNF125 ARAP2 AMPH CD300A MEX3C LRRK1 ADD1 ZC3H18 TTC7A ARHGAP24 CDKL5 NRIP1 LUC7L3 ZFP36L2 MDGA2 RAB11FIP4 SIPA1 PPP1R16B MAP1A CSF2RA HLF NKD1 PCF11 MAFB ZNF827 S100A12 HVCN1 GIT2 ARHGAP45 PPM1B NUAK2 HOPX TRIM38 ZNF281 TLCD5 LRG1 ATP10D KCNAB2 KLF7 YPEL3 DUSP22 RELL1 PACS1 CYSLTR1 TAB2 AMZ1 SACK1G U2AF1L4 CTC1 FOSL2 STX16 CNTNAP1 IRF2BPL PRAM1 FUT1 PEX26 ATG16L2 SLC60A1 ABCA6 CSNK1E MYO9B ELF2 CAMK2G NR3C1 ADTRP PDE4B GLIPR1 PIGG NOTCH1 CHRM3 HHEX MEF2D KLF6 UPF2 TTC3 PI4KA UTRN TCF4 ARHGAP27 PNISR ARHGAP25 ZNF564 TCF23 HOXA5 TMEM200A IL17RA AKNA CYTIP CIRBP KCNQ1 ZNF703 PAWR PALLD CXXC5 LGMN ZBTB8B CCR7 ADAM19 VENTX LRRFIP1 MAP3K15 PCDH9 TFE3 CD6 KDM2A LAIR2 HCST KAT6A GIMAP2 SLC4A8 ZMIZ1 DTX3 MB FLNB ZNF816-ZNF321P HSD17B1 CFAP97D1 TMEM127 SF1 SLC2A5 METRNL ZNF880 ANKRD9 STAT6 ADAP1 TARBP1 WDR20 ODF2L APPL2 HLA-C PLA2G6 CROCC ACSF2 BTN3A1 OFD1 ITPRIPL2 PCSK5 LTB4R HIVEP1 CASZ1 INO80 FEM1A SETD7 CD3E GSDMB PANX2 MARF1 MLXIP SLC35E3 HIVEP3 HLA-B ADA GNA15 CCR9 MPO ITGA5 CCNI JUNB CACNA1C JCHAIN FBRSL1 PRMT2IP IRF1 MREG MMP9 NIN ARPC5L NIBAN3 SORBS3 TTN LAT2 TMC8 LSAMP LY86 LTB EZH1 IRF8 CAMK4 BCL11A KIAA0930 RWDD2A SPACA6 ARHGAP9 DUSP6 SETBP1 CDKN2D ARRB2 OSTN RAPGEF1 GNA12 ARNT2 POU2F2 TNFSF8 CHRDL1 ULK1 USP36 PLCB1 MGRN1 DGKD RERE MACF1 BTG1 CRELD2 IGF1 VPREB1 NFKBIA CCDC157 EFCAB12 TCF7L2 TRIO ADGRG6 CDKN1A CD53 SAMD3 GNA13 PHYKPL TP53INP1 EVI2A ISG20 FAT3 MAN1A2 FNBP1 DOCK2 CAV1 INSYN2A GABRB3 PLEKHO1 MAB21L3 NOTCH3 TBXA2R TMEM38A COL24A1 DENND6B TRIOBP MAML2 ID2 ITGAL SLC7A6 MZB1 CDKN1B PPP1R18 CLIP4 REN LILRB2 SPECC1 GTF2IRD2B BRF1 UBE2H GARRE1 CHD6 TNRC6B SNRNP70 SEC14L4 MICAL1 STYK1 ITM2B KLF2 TSEN34 NUMA1 SBF2 IQGAP2 JUP RNF114 PIK3R1 CIRSR DNTT KMT2C AIF1 DOCK10 TMEM106A RNF220 LAIR1 SDK2 TYROBP RNF213 TNFRSF1B GNPTAB TNFSF11 MAP3K8 BCAS4 SYTL1 ZBTB46 RBM17 CD47 WAS STK10 CXCL16 IGF2BP2 KCNK17 ADD3 APOA1 CREBBP PLA2G15 EBF1 XIRP2 CTSD AFF3 GBP2 NEIL1 SLC15A4 GGA1 FOS MPZL2 GIMAP1 MMRN1 RNASET2 LILRB1 CSGALNACT1 MYO15B EPPK1 CRIM1 MAP3K11 RPS6KA2 SON RAB31 B2M SPOCK2 TNFAIP3 NPDC1 SMIM3 HLA-DPB1 SSH2 HLA-DMA IGF1R SETD1B DDX17 SNRK CMC2 KLF10 INPP5D DUSP5 SLC35E1 KMT2A ZFHX3 ZNF608 RYBP EIF4A1 RFC1 KCNMB1 HLA-DPA1 MILR1 UBE2Z BAHCC1 IL7R LRCH1 ASXL1 CREBRF CCDC9B C2CD2L GATA3 TRIM22 NPTX2 SLC30A4 PCMTD1 TRIR SLCO5A1 DENND11 PTGS2 CYTH1 MYH7B PROB1 OCIAD2 CD22 PPARA NKG7 RASSF5 MSL1 CARD19 MAST4 TRIM56 SATB1 TENM1 PIM2 ANKRD13D OSBPL3 ITSN2 ELK4 HES1 ZNF532 SPATA13 FPGT-TNNI3K ANKS3 RBM38 RHBDF2 TACC2 MAGEE1 VSIR ITM2C NCOA7 CBL MCL1 MN1 PLEKHA2 ZBTB18 SDE2 TOX2 GNAI2 GAREM1 CCDC88B HLA-DQB1 CCDC57 AFF1 IL1R1 FAM222B AKAP9 CREG2 DUSP1 ARHGAP4 TMPRSS11A CBX7 NPAS3 DOCK8 LDLRAD4 CBX4 IER2 FCHSD2 EVL PIK3R5 PHF12 MAPKAPK2 ALDH2 BCL6 HECW2 AGO3 DNM2 BCL2A1 ZBTB4 AMY2B DVL1 NCALD NINJ1 ELK3 ZYX BCL3 BAALC RASSF2 MYADM DUSP4 TSC22D3 SLC13A4 JDP2 DUSP2 GSTP1 ATAD3B RELB REL BMF NEGR1 SPNS3 TRPM6 STX3 CTTNBP2NL MKNK2 ADGRL1 ICOSLG USF2 RC3H2 SECISBP2 BHLHE40 ZNF683 TNS3 DPYSL3 FFAR2 GNAS SLC43A2 SLC38A1 SP110 IKZF1 INPP4A NOP53 ARHGEF2 CYLD SSBP3 CD44 SGPL1 SYT4 HLA-E FAU TTC21A AKAP17A CRTC2 SCAPER NHSL2 FOSB CD52 HLA-A PLEKHA1 ZNF444 TTBK2 SPINK2 SLC17A5 STARD9 PHKA2 TRIM13 JARID2 HBEGF TRAF4 ALKBH6 ARHGEF1 KMT2E SYN3 LRWD1 PIK3C2B PRRT3 ADGRG1 CYFIP2 ZBED5 MYO1B NKIRAS1 DNM1 RHPN1 LCK HLA-G ATP8B4 DCAF8 PLXND1 PDE1A ACY3 IFNG ITPKB INAFM2 RASSF4 PTK2B MPHOSPH8 CFLAR BCR CSN1S1 ISCU ICAM1 MED13L SCN3A AKAP13 KMT2B MMP2 MAP3K3 TBC1D8B SLITRK5 LMBR1L NAGK TRPS1 CYTH4 AP4B1 IFITM1 BASP1 PER1 MSI2 FOXN3 NECTIN2 IL24 COMMD6 IL23A GBP1 ADAM8 GSN FLT3 HNRNPUL1 ADAM28 FCMR MNT SASH3 JMJD1C TUBA4A MPRIP AUTS2 ATP13A2 MSR1 ATP2B1 LST1 IFNGR2 AMPD2 CASP1 CLIP1 RFLNB SCAMP5 GALNT2 RAB4B PIP5KL1 LILRA1 RBM26 MTURN PTGER4 ZNFX1 CD99 TTC9 C2CD2 DDAH2 TNFAIP2 FBLN5 SPP1 HLA-DRA ATN1 SLC2A3 PLLP GNG11 ZNF12 S100A9 RBPMS BTG2 PDE7A FAM133B HLA-DMB TNNI2 GPR65 ARHGEF7 RXFP1 IL10 GAS7 CABP4 DGKA DDX60L JAML PEAK1 PACSIN1 PFKFB2 PAFAH2 ERGIC1 CLNK CNST JAM2 LAPTM5 VAMP2 ITGB2 HLA-DRB1 SH2D3C PREX1 MORC4 NATD1 LDB2 PAK1 PIK3CG ZNF467 TECPR1 ACAP1 TPT1 CD37 ARID5B

Column: NIHMS74384-supplement-Supplementary_table_12.xlsx-Table_S6_a_LMPP-Gene
Caption: DEG in one versus all population comparisons, filtered for uniquely expressed genes (Fig. 4f, **Supplementary Table 12a-c**)
Genes (77): LCAT NPL MYO1G CAPSL PDE1A CD34 RNF213 FCRL3 PRAME DPYSL3 QPRT GAS7 PLCXD2 STXBP5L COL6A3 PROB1 CYTIP RNPEPL1 GRAMD1B KLHL6 PTGDR2 COBL MMP28 B3GAT2 LAT2 CLIP3 LY6G5C DENND11 EDC4 BCLAF3 USP2 ALOX15B TRPM2 GRB2 ST3GAL5 FGD6 S100A8 ARFGAP1 TREML1 EBF1 CD47 PLAGL2 TARBP1 MIMS2 KLKB1 ZSWIM1 NKAIN2 SLC22A17 ETS1 PSPN OAS2 MTUS1 VPS54 RPGRIP1L CRAT PROM1 ASPRV1 ZFP36L2 ADAM19 ANKRD44 PADI4 CDK9 CACNB4 HERC4 OXR1 KCTD9 ZKSCAN8 RNF103 PPP2R3B PROX2 STK32B ZNF367 LDB2 LRTM3 SNX10 C2orf92 SSC4D

Column: NIHMS74384-supplement-Supplementary_table_12.xlsx-Table_S6_b_MLP-Gene
Caption: DEG in one versus all population comparisons, filtered for uniquely expressed genes (Fig. 4f, **Supplementary Table 12a-c**)
Genes (545): PLEKHO1 CXXC5 FOXN3 CCHCR1 TMSB10 TMEM106A DNASE1 BMF USP36 RPAIN SMARCA4 AGAP6 CAV1 WDR53 PALD1 WDR20 FCRL1 SOX11 KDM7A NYNRIN FMN1 MRPL55 ANKS3 MDGA2 GOLGA2 MAFB SEMA3C PRKD2 PER1 GYPB ARHGAP9 ULBP1 SPATA21 EFR3B RASSF5 TRIAP1 STX6 CTSD CMPK2 TRIM71 TTBK2 DGKD SEPTIN9 CSF2RA MGAM ATM MEF2C TLE5 PANX2 CUTA TNFSF11 ZP1 CSRNP1 GNAI2 AKAP8 DNHD1 CCDC9B AARS2 UGT3A2 MKNK1 AIF1 VPS37B AVIL CCDC88B WFS1 LIMS2 HHLA1 TENM1 SRSF4 PPP1R10 ZNF740 IER2 C2CD2L SLC38A1 MPRIP XIRP2 ARHGEF7 CRELD2 POMT1 AMPD2 ZNF430 GALNT6 H4C3 RELB GCNA DYRK2 IL18RAP PAQR6 SLC30A5 ATP13A4 TBC1D17 SPON1 AFF1 CDKN2D ZNF606 PPP1R13L ADAMTS6 ZNF444 CAMK4 HNRNPUL1 CNTNAP1 RAPGEF1 RSRC1 CMYA5 PGGHG RRAGC NEIL1 SLC35E3 AFF3 AP2A2 LRCH1 POU2F2 TCF4 ZNF526 IL24 PAFAH2 KCNMB1 CXCL16 BASP1 LEF1 SGIP1 DUSP22 TTC13 GNPTAB FMNL1 CABP4 RHPN1 PILRB PAG1 DUSP2 CSNK1E HOXA3 EMC8 ITPKB SON CCDC92 CABLES2 ANKRD13D IGF1 MARF1 IER5 MNT FFAR1 CLMB PALB2 ZFP36L1 SCRG1 STRBP CRY2 HES1 ATAD3B SLC60A1 LAIR1 CD79A CIRSR ZYX AUTS2 PDE9A FURIN ARHGAP4 CAMK2G CSN1S1 AMN1 STK4 PRMT6 ATF7IP2 EVL INO80 PITHD1 RAB33A TLCD5 DDAH2 CHD3 NSUN2 RHOT2 MBD6 IL7R SSBP3 TOP3A IGF2R MVK SPRTN TFE3 PRKACA TTC21A TBX19 PPP1R12C HMGCS1 NHERF1 PAK1 PLXND1 ZSCAN30 MYO9B IL23A ATP10A PCSK5 ZBTB8A STAT6 SYN3 NEGR1 SLC13A4 ELK1 SLCO5A1 PIM2 DOK2 C5AR1 DHX8 ZNRD2 PIK3C2B ANKHD1-EIF4EBP3 CROCC ARHGEF1 EFNB2 CD6 ABCA9 PI4KA MAPKBP1 PET100 NRDE2 EXT1 SAT2 MAML2 PATJ RHOH ADGRL1 PRMT2IP CCL4L1 HIC1 RASAL3 TMEM156 AGER TP53I11 NATD1 TRAPPC2B PFDN5 PRKRIP1 ICAM1 H2BC12 FLYWCH1 TPM2 WIPF2 MAP3K7CL ADGRE1 DPF1 ANKRD11 MGRN1 KDM2B VAMP2 RNF220 CLEC4A CIRBP GSDMB LRRC43 NKIRAS1 CNOT1 ZNF274 TCF3 BTN3A1 PIEZO1 POLR2J3 MED13L MLLT6 FAM222B CD37 NIBAN3 SP110 STX3 FOSB ABCA7 DDX23 SASH3 SIN3B RBM17 KATNIP MTURN HIVEP3 EPB42 TRAT1 NEDD9 TNS3 YTHDF1 USF2 MINAR1 PDE7A SUSD1 NOTCH1 KDM2A PPBP LMLN DTX3 TMEM192 CCDC6 MOB3A CUBN GALNT2 MLXIP ARHGAP24 DNASE2 TNFRSF1B CLN3 ELP5 HIVEP1 LRWD1 TSC22D3 MAP3K11 IFFO2 BRF1 NHLRC3 INPP5K ADAP1 NUAK2 TCF7L2 BCL2A1 DVL1 IGF1R NFKBIA ATN1 ZNF12 MRPS24 ZC3H13 ST3GAL1 ACIN1 LAIR2 RETREG1 CSMD1 PIK3R1 NLRP1 FBRSL1 ZNF608 LRRK1 TMC8 OCIAD2 CBX4 SLC43A2 ZNF843 RAB4B FMNL3 GARRE1 TRAF4 ARMH3 CELF1 HECW2 TBX10 ATP9A IL1R2 DHFR2 MAGEE1 ZFAND2A OCEL1 RNASET2 FFAR2 IFNG ZSWIM8 CADM2 CXCL10 LRRC69 IL17RA NOP53 TSC22D1 SIVA1 SNRNP70 ARPP21 TRIB2 CBX7 SOX4 DNAL1 UTP14C HERPUD1 DUSP4 ULK1 DGKA AKAP17A RWDD1 MYPOP KLRB1 EIF4A1 CACNA1C PALLD MOK RANBP10 SPAG5 BCAS4 LY86 TMEM38A SLC15A4 SSH2 RFC1 THBS3 FAM219A SACK1G TECPR1 RBPMS LSM14B FCAR YPEL3 IL10 FPGT-TNNI3K LGSN BDP1 IGFBP6 UPF2 CHRM3 COTL1 AARSD1 FZD8 OVGP1 MAF CDYL MREG PIM3 SIPA1 MMP9 COL24A1 DIP2B SETD1B MSL1 SERPINF1 UBE2Z LMF2 ARNT2 BCL6 NFATC2 PLA2G6 GCA PTGER4 PPP1R16B ARHGEF2 SYT4 PBXIP1 MPHOSPH8 PIP5KL1 FBRS ARHGAP45 MAN1A2 GFOD1 HVCN1 KLF7 CMIP ZNF626 LRG1 STRN4 SLC7A6 IFI44L CDH9 GRIK1 MIDN DHX30 CCDC85C CHRNA3 SLITRK5 CFAP251 CASZ1 MAP4K4 MAP1A SPECC1 LSM7 LMBR1L KMT2B TTN DGKQ RSPH4A AMHR2 EGLN2 BTN2A1 EZH1 CSNK1G2 GON4L ID2 AKAP7 VHL JARID2 FBXO38 CREG2 TCF7 MN1 AMPH TRIR PLLP SACK1D RGS1 ACAP1 TAF5 VPS13D MVD SMIM3 RGL4 OSTN ZBTB4 SCN11A ARID5B TNFAIP3 GNA12 PLEKHA2 SPACA6 RAMAC NAA60 SLC4A4 ABCG2 IQGAP2 ZNF532 HLA-B ZMAT3 MB RUNX3 SLC8B1 RPS27 HOXA5 SHFL BTG1 RAB31 RPS6KA2 CCZ1 KIAA2013 CYFIP2 FCHSD2 ARRB2 H4C9 IFNGR2 ZBTB7A WWOX DPP9 JUNB ZNF230 ITGB2 PLPP2 CMC2 RERE ZNF133 MEX3C FCGR3B DNM1 PHKA2 SNX33 DUSP1 STK10 LTB NR3C1 NRCAM LCK DIPK1A RBM38 GSTP1 JUND DYNLL2 PCDH9

Column: NIHMS74384-supplement-Supplementary_table_12.xlsx-Table_S6_c_GMP-Gene
Caption: DEG in one versus all population comparisons, filtered for uniquely expressed genes (Fig. 4f, **Supplementary Table 12a-c**)
Genes (111): SKA3 SERPINB1 TMT1B SDC4 RNASE2 RAB3D ZFP37 SMIM24 SHCBP1 CASQ1 CLSPN MGST1 CCDC181 FNDC3B NQO1 ADK CTSG PCLAF RAB44 CCNE2 LGALS1 TPSD1 TPPP3 RAD51AP1 TCF19 IL1RAP HAL GCNT1 FCGR2A PTPRE B3GALNT1 CDKN3 VIM COMMD5 RMI2 NIBAN1 MS4A2 CD96 BTF3L4 CD38 RETSAT NOG AP3S1 CALCOCO2 CLEC12A APPL1 PLD1 MCM4 APLP2 CIMAP3 HGF RNASE3 ELANE TPSAB1 SPON2 USP13 EPX TTK PEG3 IGLL1 TM7SF3 VPREB1 MAMDC2 IFNAR2 LRPPRC ERAP2 DEPDC7 NUF2 MYBL2 SELL CSF3R LDHA SUCNR1 M1AP MUC1 VMP1 MS4A3 CPA3 ZNF714 CALR ANXA1 IGFBP7 UBTD2 MCM6 PLEK TLR4 UBE2J1 ASPM TNFSF13B NUCB2 F13A1 CP PRTN3 MCM10 PDE3B AREG VDAC1 CSTA ALDH4A1 CST7 PTPN14 MAP3K8 MPO TPSB2 CIAO2A KCNE3 PYGL DENND10 KBTBD11 UHRF1 HTATSF1

Column: NIHMS74384-supplement-Supplementary_table_7.xlsx-deg_LMPP_vs_HSC_up-Unnamed_0; NIHMS74384-supplement-Supplementary_table_7.xlsx-deg_LMPP_vs_HSC_up-hgnc_id; NIHMS74384-supplement-Supplementary_table_7.xlsx-deg_LMPP_vs_HSC_up-hgnc_symbol
Genes (67): LSAMP HPGDS LAT2 ITGAL TSC22D1 ANXA1 PIM2 TASL NOTCH3 TRIB2 RHEX SYK TRAT1 CD99 ZWINT CCR9 GATAD2A HCST SLC43A3 DUSP10 GRB2 CD34 SPAG5 PAK1 ADTRP CYFIP2 NIN ADGRG5 BAALC CRAT NKG7 KCTD9 ADA FBXL20 TRPM2 SKP2 ACY3 WHAMM HAUS6 SSH2 CNTNAP2 MSR1 LDLRAD4 LTB4R RXFP1 CDK6 LSP1 TRAK1 TCF19 ZNF367 PACSIN1 TOX2 GINS2 PAG1 B3GAT2 TYROBP SPNS3 SATB1 CLNK SEC61A2 SLC2A5 IL2RG MZB1 SCN3A RAB11FIP4 NPL UHRF1

Column: NIHMS74384-supplement-Supplementary_table_7.xlsx-deg_LMPP_vs_MPP_up-Unnamed_0; NIHMS74384-supplement-Supplementary_table_7.xlsx-deg_LMPP_vs_MPP_up-hgnc_id; NIHMS74384-supplement-Supplementary_table_7.xlsx-deg_LMPP_vs_MPP_up-hgnc_symbol
Genes (47): ACY3 BAHCC1 TET1 TYROBP SLC30A1 GNB2 PFKFB2 CLNK PRKCB PCDH12 SPNS3 GNG2 SSH2 SMYD2 TCF19 NUFIP2 LILRA2 SYK MME LSP1 DOCK1 PACSIN1 TCF3 LDLRAD4 ZNF430 MZB1 SPECC1 PRSS2 TEX261 CD3E GRB2 ARHGAP27 HCST POLE2 PPP1R18 ADGRG5 DUSP10 CANX SPAG5 DVL2 NOTCH3 IRF8 BAK1 SATB1 TNFAIP3 HERPUD1 UHRF1

Column: NIHMS74384-supplement-Supplementary_table_7.xlsx-deg_LMPP_vs_MLP_up-Unnamed_0; NIHMS74384-supplement-Supplementary_table_7.xlsx-deg_LMPP_vs_MLP_up-hgnc_id; NIHMS74384-supplement-Supplementary_table_7.xlsx-deg_LMPP_vs_MLP_up-hgnc_symbol
Genes (56): PDE1A HEBP1 NEK3 PON2 RIT1 SELL ETAA1 NUP155 ITM2A BCAT1 PPA1 SMS FAM171B PLA2G12A SLC25A27 ZNF426 PLOD1 TOR1AIP1 FGD5 SMU1 PFKL MIMS2 PTK2 FANCG CENPK MIDEAS ZKSCAN8 FTCDNL1 NT5DC2 MLLT3 PLOD2 BCL6B BLZF1 CRYGD NOG STAT5A CAT RHOBTB1 VMP1 SLCO3A1 CCNDBP1 ALG8 YES1 FOSL1 MOSPD3 ALDH6A1 PDZD2 PKM BTN3A3 DTL UBA6 AREG SLC35F2 SLC39A8 GTF2H5 BZW2

Column: NIHMS74384-supplement-Supplementary_table_7.xlsx-deg_LMPP_vs_CMP_up-Unnamed_0; NIHMS74384-supplement-Supplementary_table_7.xlsx-deg_LMPP_vs_CMP_up-hgnc_id
Genes (119): ABCA13 SNX10 CYTH4 PPP1R18 ABCA6 ACY3 RAB11FIP4 BAALC ITM2C ADTRP SPNS3 ADAM19 IL7R HLX ADA RASSF2 TRPM2 ADD1 LTB SEPTIN9 SPON1 B3GAT2 LDB2 ZFP36L2 IGF1R ANKRD44 TRPS1 UMODL1 IDS MSR1 JCHAIN DYRK2 GNG11 IRF8 CD99 HLA-B ELAVL4 LSAMP RAB31 SMAGP NHSL2 IQSEC2 MEF2C ARHGAP25 DENND6B NCALD TNFAIP2 DOCK10 HLA-DMB LY86 CD44 CLNK ST3GAL5 RUNX3 KCNK17 PACSIN1 DHFR2 CD34 MPZL2 RNF213 PRSS2 COBLL1 KLF6 JAML SDE2 SYNJ2BP CD74 VNN2 SLC2A5 LILRB2 CD52 IL16 ANXA3 SATB1 CD47 PIM3 GLIPR1 PPM1B LILRA1 LSP1 SYK LDLRAD4 FAT3 SLC8A1 VSIR NOTCH3 CYTIP SEC62 WHAMM PANX1 TCF4 TOX2 SCN3A CNTNAP2 WASF2 MZB1 HOPX SNAI1 MME SETD7 GLG1 PANK1 LPIN1 TARBP1 CCR7 CXCR4 ITGAL IL6R CSGALNACT1 PPP2R3B RXFP1 CD22 PRKCB NEGR1 ARAP2 MMP28 LST1 LTB4R ZBTB18

Column: NIHMS74384-supplement-Supplementary_table_7.xlsx-deg_LMPP_vs_CMP_up-hgnc_symbol
Genes (118): CD52 RASSF2 SETD7 RXFP1 CYTIP ARAP2 HLA-B CD47 WASF2 KLF6 CCR7 UMODL1 CLNK NEGR1 ACY3 LTB4R CD34 MMP28 ANKRD44 GLIPR1 MPZL2 IL16 NOTCH3 IDS IRF8 LST1 PPP1R18 PANX1 B3GAT2 SYK CD44 ABCA6 ABCA13 CD74 CD99 TCF4 VNN2 LILRA1 SLC2A5 TRPS1 ZFP36L2 ADAM19 CXCR4 ITM2C LILRB2 SCN3A WHAMM VSIR CD22 TOX2 SPON1 JCHAIN SEC62 LY86 RUNX3 LDB2 IL6R SLC8A1 HLX IL7R PACSIN1 LTB PIM3 SDE2 MSR1 HOPX ADD1 MME DOCK10 CSGALNACT1 ADA TARBP1 DENND6B ITGAL TRPM2 TNFAIP2 LSP1 IGF1R LDLRAD4 ELAVL4 SNAI1 PANK1 DHFR2 CNTNAP2 ADTRP JAML MEF2C NCALD RAB11FIP4 ST3GAL5 ARHGAP25 LPIN1 GNG11 FAT3 KCNK17 SMAGP LSAMP HLA-DMB ANXA3 NHSL2 BAALC PRKCB DYRK2 MZB1 SNX10 PRSS2 RAB31 CYTH4 SATB1 ZBTB18 PPM1B SPNS3 IQSEC2 RNF213 SYNJ2BP PPP2R3B COBLL1 GLG1

Column: NIHMS74384-supplement-Supplementary_table_7.xlsx-deg_LMPP_vs_GMP_up-Unnamed_0; NIHMS74384-supplement-Supplementary_table_7.xlsx-deg_LMPP_vs_GMP_up-hgnc_id; NIHMS74384-supplement-Supplementary_table_7.xlsx-deg_LMPP_vs_GMP_up-hgnc_symbol
Genes (68): CLIP3 LPIN1 PER1 KLHL6 TM2D3 ZMYND8 PLA2G15 FAT3 RAB11FIP4 SLC6A16 LGMN MZB1 HOPX PACSIN1 PTGDR2 SPINT1 LST1 GFOD1 SEMA4D HEMGN TSC22D1 TRPS1 ZNF334 ABCA13 GDPD1 MEIS1 CALCRL NKAIN2 PLXNA2 OGT OXR1 NHSL2 RNF103 ASAP1 LAPTM5 TARBP1 SLC22A17 CD52 STXBP4 PNPLA7 RAPGEF2 VSIR SDE2 PRSS2 AGO3 LSAMP RXFP1 SLC4A8 IGF1R CLNK STARD9 BCLAF3 VNN2 CNTNAP2 CD34 ABCA6 SLA BCL11A SCN3A ETS1 ZNF496 AFF1 CAB39L FBXO38 BTG2 OSBPL3 TNRC6B RSRP1
